Source: Rummagene, which extracts columns of genes from supplementary tables. Genes are given as human symbols even where the study used another organism, and not in the table's order.

Genes (12): CASP1, ACE2, AGT, HMGB1, GSDMA, MAS1, REN, AGTR2, NLRP3, ACE, IL18, TMPRSS2
Column: 12015_2020_Article_10010.nxml--Name_of_the_gene
Caption: of amplifying DNA contamination. The mRNA levels of target genes were normalized to the β**2**  List of primer sequences used for Real-Time qPCR analysis of murine cells isolated from bone marrowβ2MreverseACE2AT1AT2AT3MASTMPRSS2RENAGTACENLRP3CASP1IL-1 betaIL-18GSDMHMGB1

Paper: PMC7370872
